Source: Rummagene, which extracts columns of genes from supplementary tables. Genes are given as human symbols even where the study used another organism, and not in the table's order.

Genes (20): MAZ, USF1, CHD2, TBP, KAT2A, ELF1, ETS1, ZMIZ1, TCF12, HCFC1, MXI1, MYB, GATA1, SIN3A, MEF2A, MYC, RCOR1, E2F4, BHLHE40, UBTF
Column: fgene-11-589370.nxml--TF
Caption: TBP, and MAZ and directly regulated five miRNAs (mmu-mir-17-5p, mmu-mir-362-3p, mmu-mir-329-3p, mmu-mir-7b-5p, and mmu-mir-466i-3p) (**Table 4**)  Co-DEGs regulated by TF and miRNAsUBTFELF1CHD2HCFC1TBPMXI1MAZE2F4BHLHE40ETS1USF1SIN3ATCF12MYCMYBZMIZ1MEF2AKAT2AGATA1RCOR1

Paper: PMC7863986
